Source: Rummagene, which extracts columns of genes from supplementary tables. Genes are given as human symbols even where the study used another organism, and not in the table's order.

Genes (728): AASDHPPT ACAT2 ACOT13 ACOT7 ACTB ACTG1 ACTL6B ADD2 ADGRB3 ADGRL3 AGAP1 AHNAK AKAP12 AKAP9 AMER2 ANK2 ANK3 ANKRD36 ANKRD36C ANXA2 AP1S1 AP2M1 APBA2 APC APC2 APLP1 APOA1 APP ARF1 ARF3 ARF4 ARG2 ARHGEF12 ARID4A ARL1 ARL6IP1 ASIC4 ASRGL1 ASXL3 ATL1 ATP1A3 ATP2B1 ATP5IF1 ATP5MC2 ATP6V0C ATP6V0E1 ATP6V0E2 ATP9A ATRX ATXN7L3B AUTS2 B2M BASP1 BBC3 BEX1 BEX2 BEX4 BLCAP BLVRB BMERB1 BNIP3 BST2 BTBD6 BTF3 BTG3 BZW1 C1QTNF4 CACHD1 CADM2 CADM3 CADPS CALB2 CALM2 CALU CALY CAMK2N1 CBX1 CBX5 CCDC112 CCDC184 CCDC28B CCDC88A CCNB1IP1 CCND1 CCNG1 CCSER1 CCT4 CD24 CD99 CDC42EP5 CDH2 CDH8 CDK5R1 CDKN1A CDKN1C CDKN2D CEBPD CELF2 CELF4 CELF5 CEP112 CEP170 CFL1 CHD3 CHD5 CHGB CIRBP CKS2 CLIC1 CLSTN1 CNBP CNIH4 COA1 COL18A1 COL1A1 COL1A2 COL3A1 COL4A2 COL6A1 COL6A2 COMMD6 COMMD7 CORO1A COX20 COX7A2L CPE CRABP1 CRABP2 CRIP2 CRMP1 CRYGD CSPG5 CSRNP3 CTNNB1 CTSC CTXN1 CXADR CYP51A1 DAB1 DBN1 DCLK1 DCN DCTN3 DCX DDIT3 DDX17 DDX5 DHX9 DLK1 DNAJB6 DNAJC7 DPF1 DPYSL2 DPYSL3 DPYSL4 DPYSL5 DRAXIN DSEL DTD1 DYNC1H1 EBPL EDNRB EEF1A2 EEF1D EFHC1 EGR1 EHBP1 EIF1 EIF1AY EIF3E EIF3F EIF3H EIF3M EIF4E2 EIF4EBP1 EIF4G2 ELAVL2 EMP3 EN2 ENDOG ENO1 ENO2 ENY2 EPC1 EPCAM ERBB4 EVL EXOC7 EXOSC7 FABP5 FAM171A2 FAM181B FAM241B FAM89B FAT3 FAU FBLN1 FEZ1 FIBP FJX1 FLRT3 FNBP1L FOXP1 FOXP2 FRRS1L FSD1 FTL FUNDC2 FUS FXYD6 FYN GABRB2 GABRB3 GAD1 GAD2 GAP43 GATA3 GDAP1 GDI1 GNAO1 GNAQ GNAS GNG2 GNG5 GOLGA8A GOLT1B GPC2 GPC3 GPI GPM6A GRIA2 GRIA4 GRIN2B GRIPAP1 GSPT2 GSTO1 GSTP1 GYPC H2AC25 H3-3A HDGFL3 HEBP1 HERC2 HES4 HLA-B HMGN2 HNRNPD HNRNPM HOXA10 HOXA4 HOXA5 HOXA7 HOXA9 HOXB2 HOXB3 HOXB4 HOXB5 HOXB6 HOXB7 HOXB8 HOXB9 HOXC10 HOXC4 HOXC6 HOXC8 HOXC9 HP1BP3 HRAS HSP90AA1 HSPA1A HSPA4L HSPA8 HSPB1 ID4 IER3IP1 IFITM3 IFT81 IGF2 IGFBP4 IGFBP5 IGFBPL1 IGSF21 IMPDH2 INA INSM1 ISG15 JAK1 JAKMIP2 JPH4 KDELR1 KDELR2 KIAA1549 KIDINS220 KIF1A KIF1B KIF3A KIF5A KIF5C KIFAP3 KIZ KLC1 KLHL23 KRT18 KRT19 KRT8 L1CAM LAMP5 LAPTM4A LEMD1 LGALS1 LGALS3 LHFPL6 LHX2 LHX9 LMAN1 LMO1 LPGAT1 LRP1 LRRC24 LRRC3B LRRC4C LRRC7 LRRN3 LUM LY6E LY6H MAB21L1 MACF1 MACROH2A1 MACROH2A2 MAF MAGI1 MAGI2 MAP1B MAP1LC3A MAP2 MAP6 MAPK8IP2 MAPRE3 MAPT MARCKS MARCKSL1 MCRIP1 MED10 MEIS2 MEST MFAP4 MLLT11 MLLT3 MSX2 MT-ATP6 MT-ATP8 MT-CO3 MT-CYB MT-ND1 MT-ND2 MT-ND3 MTCL3 MTSS1 MYCBP2 MYO5A MYT1L NACA NAP1L3 NAP1L4 NASP NAV1 NBEA NCAM1 NCS1 NDFIP1 NDUFA7 NECAB2 NEGR1 NELL2 NEUROD1 NEUROG2 NFE2L2 NKAIN3 NME4 NPC2 NPDC1 NPM1 NR2F1 NR2F2 NREP NRN1 NRXN1 NRXN2 NSG1 NSG2 NTM NTRK2 NUCLEOLIN NUP93 OCIAD2 ODF2L OLA1 OSTC OTX1 OTX2 PAFAH1B3 PAG1 PAK3 PAK5 PAM PBX1 PCDH17 PCDH7 PCDH9 PCLO PCSK1N PDE10A PDZRN4 PGK1 PGM3 PGRMC1 PHAX PHF14 PKIA PLEKHO1 PLK2 PLP1 PLPPR2 PLPPR3 PNMA1 PODXL2 POLR1D POLR1H POSTN PPFIA2 PPP1CB PPP1R14B PPP3CA PRDM8 PRDX6 PRKACB PRKAR2B PRPH PRSS12 PSIP1 PSMB7 PTBP2 PTGR1 PTMS PTOV1 PTPRZ1 QPRT RAB11B RAB3C RACK1 RALYL RAN RBFOX2 RBIS RBP1 RCAN2 RCN1 REEP1 RELN RERE REV3L RFX4 RGCC RGMB RGS16 RIC3 RIMS1 RIMS2 ROBO2 ROBO3 ROGDI RPA3 RPAP2 RPL10 RPL10A RPL11 RPL12 RPL13 RPL14 RPL15 RPL17 RPL18 RPL18A RPL19 RPL21 RPL22 RPL22L1 RPL23A RPL24 RPL26 RPL27 RPL28 RPL29 RPL3 RPL30 RPL31 RPL32 RPL34 RPL35 RPL35A RPL36 RPL36A RPL36AL RPL37 RPL39 RPL41 RPL5 RPL6 RPL7 RPL7A RPL8 RPL9 RPLP1 RPLP2 RPS10 RPS12 RPS13 RPS14 RPS15 RPS15A RPS16 RPS17 RPS18 RPS19 RPS2 RPS20 RPS21 RPS23 RPS24 RPS25 RPS27 RPS27A RPS27L RPS28 RPS29 RPS3 RPS3A RPS4X RPS4Y1 RPS5 RPS6 RPS7 RPS8 RPSA RRAGA RRM2B RTN1 RTN4 RTRAF RUFY3 RUNDC3B RUNX1T1 S100A10 S100A11 S100A13 SAMD5 SAT1 SBK1 SCD5 SCG2 SCG3 SCG5 SCML1 SCN2A SCN3A SCN3B SEC11C SEC31A SELENOK SEMA6A SERP1 SERP2 SERPINH1 SERPINI1 SEZ6 SEZ6L SEZ6L2 SFPQ SFRP1 SH3BP5 SHOX2 SHTN1 SIGIRR SIPA1L2 SLC1A2 SLC25A3 SLC25A4 SLC25A5 SLC2A6 SLC38A1 SLF1 SLIT1 SMARCAD1 SMARCC2 SMARCD3 SNAP25 SNCA SNCAIP SNCG SNRPD2 SOBP SORCS2 SOX4 SP5 SP9 SPATS2L SPIN1 SPOCK1 SPOCK3 SPTAN1 SPTBN1 SRCIN1 SRGAP1 SRGAP3 SRPRA SRRM4 SRSF2 SRSF3 SRSF6 SSBP3 SSR3 ST13 STMN1 STMN2 STMN3 STMN4 STRBP SV2A SV2C SYNCRIP SYP SYT1 SYT14 SYT4 SYT5 TAC1 TAC3 TAF1D TAGLN2 TANC2 TCEAL2 TCEAL4 TCEAL5 TCEAL7 TCF4 TCF7L2 TENM2 TENM3 TFAP2A TFAP2D TFPI2 THSD7A TIMM8B TIMP1 TKT TLCD3B TLE4 TM7SF2 TMEM132A TMEM145 TMEM160 TMEM256 TMOD2 TMSB15A TMSB4X TMX4 TNIK TOMM6 TOP2B TP53BP1 TPM2 TPT1 TRIM2 TRIR TRMT112 TSC22D1 TSHZ2 TSPAN13 TSPYL1 TSPYL4 TTC9B TTLL7 TUBA1A TUBB TUBB2A TUBB2B TUBB3 TUBB4A TULP4 TWIST1 TXNIP UBA52 UBC UBE2N UBE2QL1 UBTF UCHL1 UPF3A UQCRB VDAC3 VGF VSNL1 VSTM2A WLS WNK3 XKR4 XPR1 XRCC5 YBX1 YBX3 YPEL1 YWHAB YWHAE YWHAG YWHAH YWHAQ YWHAZ ZC2HC1A ZFP36L1 ZMAT3 ZNF326 ZNF428 ZNF503 ZNF704 ZNF711 ZNF821 ZNRF1
Column: mmc2.xlsx-updown-Gene
Caption: hnRNP gene family, SYNCRIP, HNRNPD, and HNRNPM are included amongst the 475 upregulated genes (**Table S1**)  Table S1. Upregulated and downregulated genes in HNRNPU+/− hCOs, related to STAR MethodsPseudobulk analyses with MAST were used for both D11 and M20 and genes differentially expressed in same direction (FDR<.05, log2 fold change >0.25) were considered differentially expressed

Paper: PMC9804147
